Paper: PMC6853320 (part 1 of 3)
Source: Rummagene, which extracts columns of genes from supplementary tables. Genes are given as human symbols even where the study used another organism, and not in the table's order.

Column: pone.0224891.s004.xlsx-Table_S1_Mother_table_R1-Unnamed_1
Caption: were identified in concentrations indicating a maximum of 1–2 RBC/mL of final platelet suspension (**S1 Table**)  Mother table for all proteins identified.The listed 1,918 proteins are sorted A-Z. 1 peptide ID (marked in red): n = 573 (29.9%). 'ID only' designates proteins present in trace amounts, a blank space means the protein was not detected.(XLSX)  Click here for additional data file
Genes (1535): GLOD4 TUBB1 TNFAIP8 CAPZB ABI1 TIMP3 WARS1 ACOT7 KIFC3 PPP6R2 CCN1 TLN2 CAT PSMA6 UCHL1 RABGGTA GLB1L CNP REXO2 CPNE3 GMPR NPC2 MPI ERAP1 ARSF SPR GCHFR HDHD2 VDAC3 GRHPR MAN2A1 BCAT2 MYL6B DNAJA1 SKIC8 ATP5F1C RAB27A SNX4 NRCAM RBKS FBLN2 NNT AP1M1 TPP1 THOP1 GABARAP MYL9 CTDSPL TLR9 F13A1 NIPBL GNAS RPLP2 KLKB1 STAP1 ARHGDIA MACF1 INHBA COPS2 ACTN2 BID THBS2 MYL6 TMX1 UBA1 BPNT1 MAP2K2 ENO3 IMMT CLNS1A CASP7 EPS15 DGKQ ADH5 CUTA MDH1 FHL1 PRDX5 UGP2 PPP2R2A PRPS1 LYZ CFD DLGAP4 CD99 PSMD10 RPN1 TGFB1I1 DSTN COPS5 HPSE RPS3 PRKAR1A COPB1 CDC37 SNX6 AGA SLC44A2 CALR TFG NBEA KPNB1 NUDT9 GLRX DHDH C1QB EIF4EBP1 HK1 PSMB2 COPG1 EPB41 TNIK NHLRC2 ARPC4 GP6 CD63 PIP AFM SEMA4B SERPINE1 DNASE1L1 MARCKS EIF4B VPS29 TAGLN PDXK PLP2 CTSA C3 SUSD1 LCMT1 GALM SLC44A1 LRRC59 LACTB2 CIAO1 SRC RAB10 STX2 TUBAL3 PPP2R1B EIF3I YIF1B PPT1 NAPA RARRES2 HSPA9 PCOLCE ANGPT1 FASN DNM3 SLC25A3 GET3 BCAP31 UBA3 SLC16A7 QDPR ACP2 PRPSAP1 WAS ZDHHC20 SNX27 GNAI2 UBXN1 GNA13 CAB39L PDIA5 PLSCR3 ETF1 EIF2S1 VBP1 SERPINI1 PGM1 CKMT2 IDH2 ITIH2 TRAPPC3 PTBP1 CCT6B SELP ATP2A2 FAT2 CD151 ASAP1 UPP1 DNAJB6 DYNLT3 FUCA1 PPP1R2 ACLY PRXL2A HYI F10 CDC42BPB ACYP2 UBE2V2 NSFL1C CYRIB GUCY1B1 PPCS TPM2 ACTA1 SERPINA1 OVCA2 AP1B1 SEC11C HSPA8 CCT2 DPP3 CPT2 SH3BGRL ATP6V0A1 ARPC1A REEP2 PSMB8 VSTM5 MSN HSPA2 RAP2B PPAT CASP6 DYNC1LI1 FBXO3 RARS1 USP14 PDCD6IP COPS7B ALOX12B MFSD2B FN3K RIBC2 GNAI3 UBE2K NAPG NUDT3 PTPN12 UBE2L6 F2RL3 EIF3K HAGH PARK7 GP1BA CSE1L EIF6 EIF4G1 NID2 CHML ADA DPP7 THBS4 LRRFIP1 DHRS7 HERC4 GNB4 SPTB SERPINH1 PDCL3 MAPK9 CA13 AARS1 CD40LG STAMBP GBA2 C2 ALDOA NTN4 EIF3J CAPZA2 NCCRP1 DDOST PLEK TBCD METAP2 PGLYRP1 RNASE4 MRI1 TAPBP DPYSL2 NPEPL1 PKM ATP6V0D1 KRT17 EGF MAPKAPK3 MGAM RAB7A ARG1 PPIC PSMD9 PGD ATP6V1H ACTR10 STMN1 PGR PPP5C PSMC5 FN1 ESAM PCBP3 TDP2 GLB1 ICAM2 GLUL ATG5 AP2B1 PSMB7 NHERF1 DIRAS2 CRLF3 ATP2A3 PRKCD CDC42 CA2 SEPTIN9 AP3D1 GPD2 ESD AQP1 DCTN4 ZNF518A SLC6A4 CD38 GNB5 PA2G4 NUTF2 GALK1 CASS4 MVP GSK3B SELENBP1 RUVBL1 MYCT1 ACTL6A PIR ANKRD11 BTD TTYH3 ACTC1 PDS5A PLS1 PSMD1 MAPRE1 PACS1 PSME2 KLC4 BPGM MMRN1 LY6G6C AGT PADI3 SPP2 RAB11B SYTL4 MT-CO2 CAD GFOD1 AHSG GFUS PDIA3 TARS1 SCPEP1 VDAC1 SSC5D PGAM1 PGRMC1 CMTM6 HCLS1 EZR FAM184A SUPT5H DIABLO THBS1 RANBP10 RRAGB HADH USP47 FYN CD109 DBNL STARD5 ESYT1 MTAP ATP5F1D FNTA PSMC1 ITGAV USP9X TPM3 GSN APOE CIB1 GNB1 STAT5A SPTAN1 TRIM9 TNPO3 CCT8 PIK3R1 ATL3 COPE SEPTIN8 SNAP23 ALDH2 DLG3 CP NAGA RHOF C1S NTAN1 PLEKHO2 PAK2 RALB ACTG1 C5 PRKCB PRKAR2B DCTN3 CAMK2D MAP2K1 P2RX1 KIF27 SMG7 PAFAH1B1 PGM3 HLA-DRB1 HSP90B1 ST13 DENR BLVRB ATP6V1A PNKD ASAH1 IGFALS SCRN3 TRAPPC10 ACTR1B TMCC2 ALB SYNE1 ARMCX3 LXN JMJD7 HSD17B14 SFXN1 AIMP2 FTH1 MST1 NUDCD2 RGS7 PARVB CLINT1 MMGT1 EIF3A SRPRB PPP1CC STX12 SEPTIN7 YWHAZ PSMB1 COPG2 TIPRL SERPINB12 PDE6D DERA ADSS2 CNPY3 GMPPB PRMT5 SCAMP3 TBCB CBFB MAN2B1 MLEC LMAN2 NRAS EIF4E C4BPA JAM3 TTC9 AP3M1 HGFAC GNPNAT1 GPX3 RUVBL2 FAM3C CSK PPP2CB PCCB SPAG5 OXR1 C1R PSMG3 TXNDC17 TXNDC9 SHMT1 ST6GAL1 AHCY NAA10 HADHB SYTL2 S100A8 GSPT1 GAPDH UROS RAB18 CAP1 VPS26A ETFA NME1 CLU MYH10 RILPL2 ACTN3 AP1G1 PTPN6 F13B OTUD6B GABARAPL2 TXNDC5 GUK1 FLII TXNL1 MPST JUP PRKAG1 ITGB3 SUCLG2 SIRT5 SND1 RAB8B CARS1 ANXA5 NMRAL1 MID2 ABHD14B CLEC11A FGG PSMA3 CD200 HSP90AB1 ACTR2 COPS3 TGFB1 HNRNPA2B1 YWHAQ RGS10 CPNE1 SUGT1 ADSL IPO5 PIWIL4 CFI UBE2N UBR4 CORO1C EDF1 CPB2 IDE MOB1B FBN3 SEC23A ABRACL PYGL PSMD14 UBE2O YOD1 PTPRC FH PIK3R2 EIF3L BAX RHOA GNA11 ETFB TTR ATP6V1E1 SDF4 CD5L GSTO1 SCAMP2 PLG NES COPA RASGRP2 CYTH1 PYGB LGMN PROS1 RPS21 EPHX2 CASP3 PAM P4HB MGST3 TPM4 ELMO2 SERPINC1 PTGS1 FOLR2 ANO6 TNPO1 AP3B1 PAFAH1B3 TST MAVS PSMA2 ITIH4 AP2A2 TRIOBP ADK SOD1 ZFHX2 PSME1 DAP GYS1 B4GALT1 PDHB SPTLC1 STUB1 PTPN11 PPP3R1 PSAP UCHL3 CST6 RGS18 GBA1 EMILIN1 MBP CNN2 PGM2 HSPE1 TAOK3 PSMD4 STK3 PSMD12 DSG1 ATP1A3 GEMIN5 TSNAX F5 FER1L6 ARSA CRKL CYC1 FBLN1 PPME1 EIF2B1 HEXA ATP6V0C FKBP4 LASP1 ARF3 AMBP MTSS1 CCL23 ZYX VPS4B PFKL MYL1 ECHS1 FKBP1A CALU EFHD2 INPP5D ANXA4 SEC13 ZZEF1 NME2 FCSK NPEPPS CS FGA EMC1 MMP24 ESYT2 CD83 ACTBL2 SH3BGRL3 DDX1 STRN G6PD STAT3 DBI ALDH9A1 TIMP1 UGGT1 FDPS CHMP2A DNPEP PLXDC2 SRI BANF1 PSMD3 PSMD6 TWF1 FN3KRP KALRN PCBP1 DOLK SLC25A5 KRT24 TUBA8 TBC1D24 PPBP YWHAH HSPB1 ACO2 KPNA6 RPS27A CELF2 ATP5F1B PTPRD TSPAN9 EIF3H MAT2B HUWE1 MANBA PPP1R11 DLD PGM2L1 CAPN1 DOK2 RAN TFF2 STX10 LMNA NCK2 SORD MAP4K4 KRT2 GLA STXBP3 ABHD16A STAT6 NIT2 STXBP2 CRK CEP170 DDAH2 CDV3 F11R GUSB ARPC1B PDCD5 ARCN1 PIP4K2B GLO1 PEAR1 ACAT2 OXCT1 HSD17B4 HSPA4L GLG1 GOT1 MICAL1 RANBP1 PGK2 HAL FSCN1 RAB30 NIT1 POFUT1 SH3GLB1 RAB1A EIF3M GMFG RENBP ECI1 GSS DSC3 EHD3 ARHGAP18 VPS18 TCN2 GPX1 AZGP1 UBE2V1 PDLIM7 YARS1 ARHGAP1 RABEPK UNC45A PIN1 ACOX1 C1QA B2M PSMA1 DNAJB11 PNP GSR BZW1 PKHD1L1 PDCD10 AP2A1 CIAPIN1 STOM RAB21 SUCLG1 INPP1 GRB2 PDCD6 PSPH TPM1 IL18 TBCA APOC3 PECAM1 FLOT1 EIF5A COPB2 PPIA DOK3 PSMB9 GP9 PLXNB3 CD14 ENDOD1 HABP2 PSMD2 PTGES3 VWF NAE1 COPS6 NCKAP1 NANS PITRM1 GYPC TRAPPC6B BRCC3 APPL1 PDLIM5 IPO7 ACTN4 ITGA2B DNAH2 PRKAA1 RAP2C ACAA1 CYB5R3 NUDT5 GYPA TAF15 MEMO1 GGCT GYG1 MTHFD1 VASH1 LYN TCP1 ENPP5 ILK CTSC LGALS1 NLN EIF2S3 MFAP4 C7 EEF1B2 PPA2 DNM1L IQGAP2 DOCK8 PRKCSH IGF1 EFEMP1 PPP1R14A AKR1A1 VAMP8 GCLM GSK3A SLMAP PGLS RASA3 FEZF2 TSPAN14 ABCE1 PSTPIP1 MCU PABPC4 TFPI MATK WIPF1 BIN1 CNDP2 MIOX SCRN2 GNB2 ACTA2 SKIC3 PDIA4 MTPN PPIH DSC1 TMOD3 VTA1 CTSZ VAV1 KRT10 UBE2D2 MYD88 UFC1 TUBA4A ACAT1 PRSS57 PPP6R3 CFL1 GC ADPRS SLC4A1 COMMD9 PLTP NID1 CAPNS1 PPP2R5E LANCL1 HNRNPF CYFIP1 SUMF1 ATP6AP1 CMIP GPD1L SLC2A3 SERPINF1 PPIP5K1 DDB1 EHD4 VPS37C ACAP2 FETUB HIF1AN BCCIP DNAH12 THTPA PSMC3 CTSD CRYL1 COCH FAM177A1 ARHGEF2 LPP TGM3 COX5B RAP2A SLK ATAD5 PLCB3 VAPB H2AZ2 USP5 BDH1 NLRP1 DOCK10 ATP2C1 TMT1A VAMP5 SERPINB1 CAPG ACTR1A SERPINA4 PSMD13 KNG1 CCT5 PPM1B ASPRV1 ENTPD6 MCTP1 ITGB1 CSDE1 TRADD PPM1F SOD2 PTRHD1 SYK MAN2C1 RNPEP HSPD1 RPE SGTA LOXL3 PTPRJ PSMD5 PDGFB LAMTOR2 GMPR2 NDRG3 GDI2 DAAM1 GNAQ PPIL3 CFHR5 LTA4H MGAT1 NMNAT3 PURB CLYBL PLOD3 NUB1 CD44 PFKP ABAT RAB2A FKBP2 GLUD1 CACYBP ACSS1 HINT1 IGFBP4 NACA CD37 PPID PABPC1 SCAMP1 LTBP1 PHB1 RSU1 HSPA4 FNBP1L DPP9 UBE2M DDX6 ECM1 CHMP6 VAV3 TUBB3 MASP2 MTDH CDS2 PPP1R12A CCDC27 TTLL12 FADD RAP1A VASP HECTD1 VAMP3 BRDT NAP1L4 PSMC6 PDE5A SHC1 WDR44 VKORC1 DCTN2 HPX PIGR DYNC1LI2 PRKACA DCTN1 MOB2 ATP1A1 LIMS1 NARS1 SZT2 RRAS UNC13D DPYSL3 BSG RBM8A FHIT ERP44 EFNB1 DSP IDH1 GP1BB MPO GSTK1 ACO1 NUDT1 ADCY6 RTN3 FUCA2 FGB PSMD7 AK2 AP1S1 PDLIM1 RAP1B GATM STX4 CMPK1 ARPC2 PPP3CA VCP NAP1L1 TMBIM1 GRK6 UBE2L3 CHCHD3 SLC3A2 RAD23A YWHAE PGAM5 RGS19 ENOPH1 PAIP1 DYNC1H1 ANXA2 C1QBP LY6G6F C1QC ATG4B IGF2 PIN4 PPP2R5D ARL8B EIF3B SRGN WNK4 ANXA6 ENPP4 ADPGK ENO1 STRAP TJP2 FBLN5 PPP2CA GALNT2 CLIC2 PHPT1 CBR3 AGL ATP6V1B2 CHI3L1 AMPD2 GNPDA2 PPP6C FABP5 VTI1A PSMD11 AP2S1 PPIL1 DNM2 EFR3A FHOD1 ADAM10 CCDC138 CPPED1 PNPO XPO7 PGRMC2 EIF3F MAT2A SHPK RBP4 MAPK14 ACSS2 RAP1GDS1 CBX3 WRN STK38 VCL PXK NINL TKT NIF3L1 PTK2 PRDX1 OSTF1 RAB5C PLBD2 MYH9 ATP6V1D GFPT1 M6PR YWHAG WDR1 PLAUR VAMP7 PRKCA FYCO1 ATXN2 TXNRD1 CDK5 NSF GNAZ DCUN1D1 HYOU1 CYB5A HNRNPAB CLASP1 SKP1 BCR RPN2 PSMC2 EIF5 FBXO41 LDHB TBC1D13 PURA PDIA6 CHMP4B SORT1 EIF4H SPTA1 VARS1 DARS1 PRDX6 XYLT2 ELANE SDHA MED13L SH3KBP1 SKAP2 NEK6 EIF3E TIMP2 IPO9 AP2M1 CFB RAB13 TMC8 TPK1 FARP1 XPNPEP1 ACY1 POF1B WDR13 EXOC3L4 WASF2 PPP1CA CD84 COL5A2 LRG1 STX11 PMPCB FAM89B DIS3L2 SSR4 TMEM9B DDHD2 DUSP7 TMEM109 SERPINB9 IMPA1 ERLIN2 PMM2 NT5DC1 AP1S2 SERPIND1 PIK3C2B SDF2 PSMB3 NUDT2 TRPC6 STIM1 AARSD1 GK CLIC1 APIP EIF2A GNS GDI1 ACADS AKR1E2 AK1 SNCB SERPINB10 FERMT3 ADIPOQ TPD52L2 PPIF TGM1 C8B APP SNF8 TUBB PLOD1 DOCK5 RAB1B APEH CANX HNRNPK EIF4A1 PPP1R3E CCDC25 FERMT2 GDF11 PPIB HARS1 PLEKHA5 SQSTM1 EPDR1 KRT23 ACHE VAPA ALDH6A1 CAPN5 ANKRD13A ARIH2 TOM1 RTN4 ARHGDIB TAGLN2 GMDS DIAPH1 DYNLL2 DTD1 NBEAL2 PPP1R14B ACYP1 LRRFIP2 SIAE SLC25A6 DDX3X GAA EXOC4 CRYZ CORO1A WBP2 BROX HPCAL1 GPI FLNA UBASH3B BTK CHD5 LCP1 METRNL ATP8A1 PREP ERP29 ISYNA1 ATG2B NQO1 RAB14 UXS1 BLMH CSNK2B LSM6 FKBP15 SLC1A4 RAB5B SERPINE2 NT5C2 DCXR EML2 EIF3D VPS28 AAGAB PGK1 RNF17 EHD2 WDR54 SPTBN1 NIBAN2 SLC27A2 HSD17B10 PFDN2 DYNC1I2 DAPP1 LCP2 HSP90AA1 CLIC4 EEF1G PSMA7 EHBP1L1 CAB39 RALA TATDN1 HNRNPH1 GLRX3 FLAD1 PPP1CB PSMB6 APRT NIBAN3 ATP1B3 KIF2A SEPTIN6 ATP5F1A ITGA2 NAGK CCT3 CLTC PLCG2 HSPA5 HDDC3 PEPD PCMT1 RAB4A ABI2 UROD NUDC PRKG1 DMBT1 MSH4 ACBD3 ALDH3A1 ANXA7 TBXAS1 IGFBP6 RAB8A ALDOC IMPDH2 RAB11A ARPC5 KARS1 ITPR2 LAMTOR1 APOH PIP4K2A NUDT4 HEXB AASDHPPT XPO4 PEBP1 PMVK NRP1 AKT3 HSPH1 SERPINB13 FGR OSGEP IQGAP1 UBAP1 TP53I3 STRADA VTN GNPDA1 AHSA1 TUFM SNX2 SCP2 ANXA11 CAND1 KRAS HNRNPH3 STK4 WDR37 FGD3 SERPINF2 RGS6 PFDN5 RAC1 MTM1 DNAJB1 CYBRD1 PSAT1 D2HGDH CLEC3B PCBP2 VDAC2 POGLUT1 PTP4A1 PITPNB CD226 MAP2K3 ETAA1 LAMP1 NKD2 COPS8 ALAD HOOK3 PHB2 EPB42 LAP3 PTGR1 APOA1 ALDH16A1 CXCL12 ACTN1 RNF170 FCER1G CD9 MAPK1 STIP1 SNX9 PACSIN2 EEF2 SDF2L1 DHRSX SLC25A11 LAT PLCD3 PTS WNK1 AIMP1 RPS20 GSTP1 COTL1 GALK2 SNX1 CD47 UBA6 GANAB CAMK1 TOR4A HECTD3 CYFIP2 ANKFY1 YWHAB RHOG PSMB4 HPRT1 CAPZA1 EHD1 SDCBP CA1 XPO1 PHKB NLRX1 TPT1 RDX AKR1B1 VPS25 ACAA2 GOT2 SUMF2 OLA1 ATG3 EIF4A2 ABCC2 VPS35 XG CFL2 SHMT2 MAPRE2 HNRNPR PRDX3 MYLK BIN2 FLNC LTF ARRB1 FABP3 TUBB6 CTSB TPI1 SEMA4C CKAP5 UMPS STK24 ATIC MDH2 RNH1

Column: pone.0224891.s012.xlsx-D3_Soluble_D3S-Gene_Symbol
Caption: Protein raw data files.All protein raw data files generated from Dog 3 (D3).(XLSX)  Click here for additional data file
Genes (1048): SNX9 SEPTIN11 ARPC1B TRAPPC3 CD84 CRYL1 PPIH PARVB ADPGK HNRNPA2B1 GLUD1 ALDH2 TUBA8 MMRN1 ESD FYCO1 FTH1 MGAM PLAUR UBA3 GUK1 NCK2 PDLIM5 AP3M1 ACAA2 GDI1 DDHD2 EGF TTR RNASE4 PSMB7 DENR PLCG2 GK PMM2 ACLY TNPO1 LCP1 ABAT VPS25 PTK2 PLBD2 PGM1 ACTA2 ST13 PTGES3 AKR1B1 PABPC1 COPS6 VBP1 SRC FKBP2 NANS NARS1 LTBP1 RAB10 PLS1 GLUL TJP2 THOP1 PMVK PSTPIP1 PPIL1 PPP1CC SPAG5 NPEPPS CFB STRAP HINT1 EIF4A2 LACTB2 EDF1 CALR RAB7A ENOPH1 PHPT1 GALK1 VCL EHBP1L1 HEXA PAFAH1B1 ENPP5 PAIP1 SDHA ERAP1 GMFG CTSB DDB1 CAPZA1 DCTN1 PPAT CKAP5 PDIA4 ARPC2 GNB5 NTN4 VPS4B EIF4B UNC13D THBS4 POFUT1 PSMB9 CRKL TIPRL PRKACA AKR1A1 HPSE PXK RAB14 SERPINC1 HNRNPF PPP2R1B LYN PRKCSH NAGA TUBB FERMT2 GABARAP FLII MFAP4 COCH TARS1 UBE2V2 PSME1 GCHFR ATP6V1H PPCS LGALS1 EIF2B1 PSMC3 BROX MAP2K3 OVCA2 HNRNPAB VTN PSMC6 GALM IGFBP4 CAPG AMBP MPI UBE2M RNH1 ARHGAP1 BRCC3 KNG1 STOM NSFL1C SORD VTI1A NPC2 IDE APRT HERC4 CLIC1 ACY1 LTF STK4 PSMB4 NMRAL1 AZGP1 ACSS2 TBCA TFG GNPDA2 ALDOA PSME2 PPP2R2A GMPPB IDH1 SNX2 PACS1 NUDT9 PSMC5 TFPI NLN NAP1L1 PPP1R14A SYTL2 CSE1L PA2G4 FLNA PSMA7 ARPC1A ENDOD1 BTK EZR HDDC3 UNC45A ESYT2 OXCT1 PPP1R2 DOK3 APP TPM4 MOB1B RAB1A PRKAR1A CAB39L PPP6R2 PPP1CA BIN2 HCLS1 CLASP1 PLXNB3 GALK2 FGD3 SNF8 PSMD5 EIF3H ACO2 APOH GYG1 PSMB2 RPS3 VPS26A POGLUT1 EEF1B2 STAMBP YARS1 GOT1 STX12 MYL6B ACTN3 PSMD1 CRK ALDOC PNP UGGT1 EPDR1 VAPA PGD DIAPH1 CAND1 PTPN11 YWHAE MTHFD1 PTPN12 NSF IPO7 CA2 CYFIP2 TIMP3 PGK1 MEMO1 MPST OSGEP NAA10 PPIF CASP3 RSU1 HAGH TTLL12 HSD17B14 PDIA6 IQGAP1 PCMT1 TPM1 RPE RAC1 TBCD NMNAT3 SGTA SCP2 EIF2A SELENBP1 WASF2 HSP90B1 CYB5R3 DPP7 ANXA5 PRPS1 PSMB8 KARS1 XYLT2 ITIH4 RAP1GDS1 PCBP2 RAP1B F13A1 HSP90AA1 TLN2 CLIC4 PRDX3 SIRT5 RGS10 TSNAX CCDC25 NID1 CASS4 FN3K YWHAB VAV3 LCMT1 CPT2 FETUB CACYBP TNFAIP8 CDC42 SYTL4 HADH PSMB1 RAN NTAN1 CHMP4B ESYT1 CBX3 SERPINE1 PTS RNPEP VAPB TUBB6 UBE2V1 CS ADPRS LXN DPP9 NAPA CCT3 WAS MAP2K1 MYH9 AKR1E2 GNS PIR MAT2A CAT NUTF2 BZW1 HEXB INPP1 DCXR SKAP2 TUBA4A HK1 FHL1 GLOD4 MLEC NIT1 MATK AP1B1 CDC37 ACBD3 ACTN2 NUDT2 WNK1 TAGLN PPP2CB AP2A1 VPS35 TIMP2 GAPDH GPD1L TRADD PSMA2 ITGB3 PPIL3 HPCAL1 MRI1 HARS1 PLXDC2 VAMP7 KIF2A TWF1 S100A8 GP6 NME1 PRDX1 HNRNPH1 PSMA3 PDCD10 GNB1 HNRNPK ETF1 ENPP4 EIF4A1 TXNDC17 GOT2 FNTA GPI TGM1 AGA MAT2B FBLN1 CCL23 DNAH12 COPS7B PPP1R12A DCUN1D1 MDH2 SUGT1 GRB2 XPNPEP1 YWHAH C1R APPL1 PDE5A MYL6 ANXA11 FBLN5 SOD2 ITIH2 DBNL ECI1 OLA1 P4HB ZYX PACSIN2 DCTN2 VPS29 EIF3F AP1M1 ARHGDIA SSC5D AP3B1 PIN4 VCP UCHL3 GPX1 SNX27 ACTN4 NAP1L4 ECHS1 GFPT1 NBEAL2 PPP6C FYN HSPA4 PIP ATG3 TIMP1 PRKAG1 ALDH3A1 ABRACL NUDT5 PSMD14 ENTPD6 ATP5F1A PKM PPP2R5E DPYSL2 B4GALT1 BANF1 G6PD UMPS CHI3L1 PCBP1 SZT2 CCT5 KPNA6 NRP1 ATP6V1D GMDS AARS1 CLTC MSN CCT2 SPTAN1 COPE AK1 PSMB6 FGA SEPTIN7 CCN1 PFKL AHSA1 NIBAN2 SPR FGG TGFB1 RAD23A HDHD2 ADA ANKFY1 CYTH1 LRRFIP1 CRLF3 DOK2 RBP4 GET3 CAPN1 ABCE1 ITGA2B HIF1AN BCAT2 CLU TPT1 GPX3 CLIC2 SERPIND1 NT5DC1 UGP2 ANXA6 FUCA1 PPID PPM1F PLG RENBP ACAT2 GLRX3 GGCT RASGRP2 TXNL1 SERPINA1 TFF2 PIN1 GSPT1 CD44 ARSA GSTO1 HSPE1 AHCY SKIC8 CDC42BPB CLNS1A METRNL CA13 ADSL FBXO3 GUSB EEF2 FABP5 CORO1C C3 DSTN TAGLN2 TXNDC9 PSMB3 HYOU1 ACTR1A RAB11B CTDSPL PNPO BIN1 TAF15 OXR1 RABEPK CD40LG C1QBP USP14 SCPEP1 UBE2O ANKRD13A LAMTOR2 DLGAP4 GSS RASA3 CASP7 EML2 TST PDE6D PDLIM1 HSPA4L SIAE PROS1 PPP5C PPP1R11 RHOA EIF3K PTP4A1 MTPN RANBP1 BPNT1 MAPKAPK3 TXNDC5 STRN PSMD9 ISYNA1 GNAI2 HSPA8 UBA6 DARS1 ETFB LSM6 IDH2 NHLRC2 ACSS1 RABGGTA EFHD2 ARCN1 MAP4K4 SUMF2 NPEPL1 IL18 EIF3I TAOK3 PSMA1 FGB CD109 CFD LANCL1 DAPP1 EIF4E JMJD7 SRI STAP1 CTSD UBE2N NIT2 STXBP2 F11R CNDP2 PRKAA1 ACTR2 MYLK LASP1 ATIC PPIA PDIA3 FHIT GSR PPIB PSMD12 MAPRE1 CSK ETFA GSK3B PDIA5 FDPS BLVRB ABHD14B EIF4EBP1 LRG1 PLEKHO2 CTSC SCRN2 ACYP2 ALDH9A1 NKD2 EPS15 TATDN1 ARHGDIB EFEMP1 USP47 CYRIB ACTL6A APEH HNRNPR LOXL3 UBA1 PITPNB RAB27A PREP STK38 CNPY3 RTN3 PLOD3 B2M ALAD KRT10 MAN2C1 PDXK F5 FERMT3 FH SND1 KALRN TPM3 LY6G6F C1QC DBI KLKB1 DNM1L AHSG CUTA NT5C2 ACOX1 OSTF1 PPP1CB WDR13 RGS18 UBE2D2 CAD ACTN1 SORT1 TMOD3 GLRX CFL2 BLMH ASPRV1 PIP4K2B HSD17B10 JUP SERPINI1 GLB1L XPO7 SPTB MASP2 HSPA9 PEBP1 ARPC5 EHD4 AASDHPPT APOA1 FHOD1 XPO1 EIF5A ATP6AP1 ARRB1 TKT LMAN2 UBE2L3 FKBP4 HYI PFDN2 CDK5 COPS3 TBCB GLG1 DLG3 ENO1 SRGN LAP3 STARD5 CAPNS1 CD5L CORO1A RAB1B ARPC4 ERP44 COPG1 MAPRE2 ALB LGMN NQO1 AGL DYNLL2 DHDH PURB CALU PTRHD1 PSAT1 CPPED1 RUVBL2 ANXA4 RAB4A SH3BGRL3 CFI ATP6V1B2 PSMD2 PRDX6 MIOX INPP5D GMPR2 HSP90AB1 ARHGAP18 NME2 PRSS57 HGFAC SERPINB1 WNK4 LIMS1 BCCIP PRDX5 PSMD11 FLNC RDX YWHAZ ACADS GNPNAT1 CSNK2B THTPA ADH5 CARS1 ACTA1 PTBP1 TPM2 YWHAQ PDCL3 SKP1 TRIOBP FKBP1A SPP2 CAP1 GALNT2 PAK2 ESAM UROS AARSD1 GP1BA STAT3 EIF5 SOD1 PLCB3 TPI1 PMPCB SERPINA4 PFDN5 PDCD5 PARK7 VASH1 CTSZ F13B PLEK RARS1 TCP1 CPNE3 THBS1 CAMK1 PPP6R3 EIF6 MAPK9 USP5 VPS28 GRHPR CASP6 GC KPNB1 SNAP23 FABP3 MAPK1 CAPZA2 PAM CLEC3B COTL1 PEPD FSCN1 ECM1 DCTN4 EIF3E CA1 EIF2S1 APIP EIF3L DNM2 RPS27A PGM2L1 PLTP WBP2 MTAP PTGR1 PPP3CA PPME1 SH3GLB1 WDR1 CBFB GLB1 PRKAR2B RBM8A HPX CIAO1 OTUD6B BID RAB21 DPP3 C5 PTPN6 TUBAL3 UROD PRKCB UBXN1 GMPR COPG2 LTA4H SEC13 DCTN3 EIF3B ATP6V1A BAX GANAB ABCC2 ADIPOQ LYZ RAB13 METAP2 COPS8 DYNC1I2 SUCLG1 NAE1 PIP4K2A VWF FN1 SEMA4C ACTBL2 TXNRD1 HSPD1 ARIH2 BPGM PPP2CA FASN HOOK3 SH3BGRL GLO1 WDR44 VTA1 AK2 UBE2K AP1S1 PIK3R2 NUDCD2 IGF1 UFC1 CAPZB GNAS GDI2 CLYBL PPIC YWHAG DLD RAB2A PDCD6IP C1S TUBB1 IGF2 SPTBN1 NAGK ACAT1 FADD PSMC2 AFM PDGFB SNX1 ATG4B PYGB PGM2 PSMC1 SERPINE2 BCR SEPTIN9 TP53I3 PEAR1 PURA RGS6 PGAM1 AMPD2 EIF4G1 SEPTIN6 MYL9 PFKP ADSS2 MAPK14 QDPR CKMT2 ERP29 SERPINB9 ATP5F1B FAM3C TNPO3 EIF2S3 ALDH16A1 PPT1 MED13L RAB8A NACA PGLS EEF1G SCRN3 GYS1 CDV3 NHERF1 EHD3 GSTP1 PPBP TTC9 HSPH1 SH3KBP1 IMPA1 DTD1 SHMT1 NRCAM FGR CPNE1 GAA SLC44A1 DYNLT3 LCP2 MANBA CSDE1 VAV1 GLA GEMIN5 RAB5C AGT MDH1 ACAA1 CTSA RBKS PSMA6 SYK GBA1 PRKCA CCT8 CP STK24 PYGL PCCB IQGAP2 CIAPIN1 TPP1 SHPK ACO1 SERPINF1 PADI3 SNX6 APOE CMPK1 PRKG1 ATP6V1E1 PSAP LDHB STIP1 PSMD10 SERPINF2 SEC23A GP1BB CFL1 SDF4 EMILIN1 FN3KRP WARS1 GFUS ILK HSPA5 DDAH2 TBC1D13 VARS1 CNN2 IPO5 CAB39 PRMT5 EFNB1 GATM VASP EIF4H GUCY1B1 PLOD1 ACHE MAN2B1 SUCLG2 RILPL2 GSN TPK1 DGKQ C7 FBLN2 GNPDA1 UBE2L6 ENO3 ADK ABI1 D2HGDH DIS3L2 HPRT1 PSMD3 SELP GCLM MICAL1 ACOT7

Column: pone.0224891.s012.xlsx-D3_Pellet_D3P-Gene_Symbol
Caption: Protein raw data files.All protein raw data files generated from Dog 3 (D3).(XLSX)  Click here for additional data file
Genes (901): GNA11 GDI1 RNF170 PSMD2 LOXL3 VDAC1 AP2A1 MCU ATP6V0A1 CMTM6 CD226 ARHGAP18 PSMD3 ACTR1B PSMA7 FGB GNPDA2 MYL6 ANO6 ECM1 WDR44 WNK4 FLNC BDH1 NCK2 SLC3A2 MTPN PSMD14 EPB42 ATP6V0C VCP ITGA2B CAB39L ALDH16A1 CD44 SERPINA4 GNAS VSTM5 GFOD1 CAPZA1 HLA-DRB1 FLOT1 LAMTOR1 RPN1 SH3KBP1 STXBP2 SYTL4 MYH10 CD40LG ZZEF1 VPS35 NAP1L4 YWHAH SND1 RAB21 AP1S2 TNIK DAPP1 ATP6V0D1 PSMD13 VWF FAM177A1 PSMD7 PKHD1L1 CAPNS1 TUBA8 NSF C1QC EIF4A1 DOCK8 PAK2 PLCB3 VTA1 PTPRJ TMX1 RRAS ADAM10 EEF1B2 UNC13D LCP2 CA2 TCN2 RHOA STX10 EML2 ACSS2 DCTN4 DYNC1I2 CDS2 RAB1B PROS1 NBEA GSR RALA ESYT1 BCR MCTP1 PFKL CDC42 PPBP PGAM1 VPS29 GALK1 HNRNPH1 MAPRE1 TMT1A GLUD1 EFR3A SKIC8 ADCY6 UMPS ATP5F1C DHRSX TPM1 DSP PSMC3 VTI1A LYN TGFB1I1 PDCD6IP CDC37 ADA PLOD3 SIRT5 SLC44A2 STX11 CRK AQP1 RAB5C CHCHD3 PRDX3 CD151 FEZF2 AP2A2 PSMD6 CCT6B TXNL1 PTPRC PSMB3 EIF3E RPS20 CMIP ACO2 TSPAN14 COPB2 MAPRE2 RAB14 PSMA6 P4HB CPNE3 PDIA5 UBASH3B GP9 GYPA DIRAS2 MATK CALR SOD1 EHD4 FKBP1A YWHAG HABP2 HSPA4L DAAM1 CTSA F11R ANXA5 LIMS1 PRSS57 RPS27A ATP5F1A AKR1A1 RANBP10 G6PD RDX PIGR AP2S1 RAP2B CLASP1 SLMAP PDCD10 SEPTIN11 TMC8 MFSD2B ATP5F1B ICAM2 VKORC1 ATP1A1 PPIL1 PCBP1 PDLIM1 TMCC2 NBEAL2 NID1 MTDH CCDC27 TDP2 PDIA3 TFPI DNAJB11 COX5B APOH IMMT ARHGEF2 KIFC3 TRPC6 PSMA1 F2RL3 SLC25A6 SDHA ATP6V1B2 ECI1 PSMC2 ALB ETFA AHCY SKAP2 VAV1 HK1 SCAMP3 RPLP2 M6PR GNB2 GYG1 NHLRC2 LDHB ITGB1 TMEM9B PTP4A1 GNB1 RAP2A SLC6A4 AP1S1 RAB1A SPTB HSPA5 GSN CFHR5 BCAP31 SLC2A3 ACSS1 MYCT1 FAM89B VPS26A SPP2 UCHL3 EMILIN1 PNP VPS18 DDX3X CHMP4B VPS25 STX2 KRAS ATP6V1E1 SLC1A4 RILPL2 ACTA1 KLC4 MAP2K1 COPA CCT8 KRT10 DCXR CCN1 WIPF1 EHBP1L1 PDGFB PLTP ALDOA GOT1 ALDH6A1 CAPZA2 PDLIM7 SYK MYD88 PGRMC1 C4BPA HSPD1 WDR1 RAB8A NPEPPS ALDOC AP1M1 GPX3 ACTN1 MT-CO2 PDHB FGA AKR1B1 NAP1L1 PLXNB3 DBNL CHMP2A CAT HNRNPA2B1 TUBB PGD RGS18 CP HSD17B4 TAOK3 FASN DOK3 PRKG1 COPG2 PEAR1 PLEK CD47 NEK6 EIF2S3 ARF3 UBE2O ACAP2 IQGAP1 PPIC IDH2 PLSCR3 CAPZB SLC16A7 SEC11C PRKCSH RPN2 SDF2 BID PDE5A VAMP3 ARHGDIA CEP170 DARS1 DDB1 ADSL PSMB4 UGGT1 AP2M1 TMOD3 FERMT3 ARRB1 MTHFD1 TXNDC9 ATP5F1D EHD1 LMAN2 TUBA4A INPP5D TIMP2 FLII APOC3 EIF3L YWHAQ RPS3 VAPA AP1G1 PSTPIP1 VDAC3 EIF3F GFPT1 PHB1 SCAMP2 ALDH9A1 RHOG PSMB8 EHD3 TBXAS1 CAD LAP3 BIN1 KIF2A ABI2 PRXL2A PPM1B CYB5R3 PACSIN2 ATP6V1A BTK DDX6 STK38 ANXA11 ACTN4 PA2G4 SFXN1 CTSC VAMP7 SSR4 PHKB PSMD1 GLG1 RAP1B AP3B1 HSP90AB1 DPP3 STK24 CLIC1 RENBP IDH1 WAS CSNK2B XPO7 C1QB DPYSL2 STIM1 HSPA8 UXS1 COPS3 IMPDH2 PLS1 DHRS7 ACAT2 FBXO41 ESYT2 CHI3L1 UBR4 ADIPOQ PSMD5 SUCLG1 TUBB3 RTN4 PARVB MFAP4 GNA13 PPP1R3E FKBP4 DCTN3 CHMP6 PDIA4 TRAPPC6B DLG3 MYLK ACAT1 YWHAE DNASE1L1 ATP1A3 DCTN2 ITGA2 PGK1 XG PSMA2 PSMD9 RAB4A AAGAB PCCB SKIC3 HPRT1 NAPG PRKACA GNPDA1 ARMCX3 DNM2 OXCT1 PDIA6 RNASE4 EFHD2 PIN1 MMRN1 CDK5 NCKAP1 LASP1 CYRIB TIMP3 ELMO2 JAM3 ATP1B3 AK1 MAPKAPK3 HSPE1 DDOST PPP3CA HYOU1 LPP STK3 AARS1 CNPY3 NNT CLINT1 GPI RUVBL1 GCLM GNB4 PRKAR1A MSN EPS15 TWF1 SCAMP1 TJP2 DYNC1LI1 DYNC1H1 PSMD12 MAP2K3 GOT2 PTPN12 KNG1 CYFIP1 KRT17 PSMB6 AMPD2 PRKCA DOCK10 CCT3 TCP1 CAPG DYNLL2 REEP2 CYBRD1 LANCL1 SLC25A3 TRAPPC3 MACF1 CTDSPL BAX ESD TIMP1 FGG CAND1 TTR PADI3 SSC5D FYCO1 KRT2 AP1B1 PSME2 SNX1 B2M TNFAIP8 ENO1 MVP RAB8B TKT NSFL1C EPB41 FBLN1 SEPTIN9 ACADS RARRES2 PYGB STIP1 PPP1CC SERPINI1 PGAM5 MAPK1 F13A1 NRCAM PNKD FN1 CD5L PLEKHO2 COPG1 ARSF ACAA1 PIK3R1 WASF2 THBS1 PGLS SEPTIN7 RHOF PRDX6 RAB13 ECHS1 CFL1 HSP90AA1 MAP2K2 EIF3K PSAP NRAS C5 HSD17B10 TPI1 EFNB1 ATP8A1 PSMB9 TOR4A SCPEP1 ABI1 STOM SEC13 SERPINE1 CLTC TUBB6 ARL8B GMPR SPTBN1 EGF CSK CDC42BPB ATL3 CANX AHSG GATM PPP1CB ATIC ACTBL2 EIF3M TGFB1 ATG3 RAP1A CAPN1 FKBP15 CAPN5 FHOD1 LY6G6F GSTK1 PARK7 ALAD PEBP1 FLNA STAT3 BIN2 COMMD9 ILK TTLL12 SLC25A11 GLRX TPM3 WDR37 SRI MPO PHB2 CCT5 F5 CPNE1 SERPINA1 C1QA DNAJB6 RAB7A ATP2C1 FHL1 VAMP5 SUGT1 PSMD4 PIP4K2A HPCAL1 TUBB1 FBN3 ARPC4 EIF2S1 PLG PSMA3 RAB18 VDAC2 ACHE SLC4A1 MYH9 SPTLC1 PPM1F DCTN1 GRB2 RAB2A CD109 CNN2 RASA3 OXR1 DNM1L PPIF PGRMC2 COPE LTF EIF3A RGS7 GNAI3 WBP2 NRP1 TMBIM1 SUCLG2 PRKCD RUVBL2 ARHGAP1 YWHAB PSMC6 SNX6 SERPINC1 AP2B1 MYL9 PGK2 SRGN SH3GLB1 CD200 RRAGB GAPDH TBCB SRC CTSD SERPIND1 GUSB FERMT2 GPD2 ARCN1 NIBAN2 GMPR2 ACLY SDF2L1 UBA1 NHERF1 MYL1 PTPN6 PFDN5 TSPAN9 TPM4 RTN3 HCLS1 DDX1 RAB5B TPP1 EIF3I GBA2 USP9X PRDX1 YARS1 GDF11 ETFB KPNB1 LTA4H C3 ACOT7 COPS8 TTYH3 PFKP ITGAV GNAI2 NLRX1 IPO7 LAT UGP2 TAGLN2 SERPINE2 GANAB ESAM ELANE CD38 RAB27A FTH1 ACO1 SERPINF2 CYC1 RAN ARPC1A MEMO1 USP14 HSPA4 APOA1 MPI DIAPH1 ARPC2 EHD2 ATP2A2 RALB GP1BA PLCG2 MAN2C1 SNAP23 CLEC3B FCER1G GRK6 HSPA9 FBLN2 TAPBP MGST3 EXOC3L4 VTN PSMB7 GUCY1B1 ASAP1 PSMC1 SLK ATP2A3 TNPO1 ARPC5 PSME1 PPIB EIF3H LRRFIP2 ERLIN2 HARS1 CAP1 GSTP1 LTBP1 STRAP MDH1 GP1BB GDI2 ITGB3 LRRC59 HSP90B1 GMPPB NMNAT3 BSG PSMB2 PPIA AIMP2 GSPT1 YWHAZ FOLR2 BLMH GYPC SPTA1 PRKCB GC VCL GNB5 USP5 ERP29 IL18 JUP SDCBP COTL1 PRKAA1 PPP1R12A ABAT CLU DOK2 MAVS TLN2 SEPTIN6 RAB30 HEXB MYL6B RAP2C DNAJB1 DPP7 ACTR2 CORO1A VAMP8 SNX9 GLUL PECAM1 STX4 RASGRP2 SRPRB GNAQ METRNL CNP TMEM109 HADHB ENDOD1 CIB1 HNRNPH3 HPSE DYNC1LI2 SLC25A5 TPT1 RAC1 P2RX1 XPO4 APOE PLP2 SELP SHMT1 SNF8 DOCK5 ABHD16A KALRN EIF3D SPTAN1 DERA CPT2 NME2 HECTD3 MLEC CD9 PYGL PSMD11 ACTR1A CORO1C VASP SLC44A1 GYS1 RSU1 PTGS1 DIABLO AIMP1 CARS1 HNRNPK ZYX PDLIM5 MDH2 CRYL1 MICAL1 RAB11A CCT2 NAPA IQGAP2 PAFAH1B1 PFDN2 GPX1 GNAZ PSMC5 ARPC1B PKM PSMB1 DNPEP IMPA1 EEF1G SIAE NPEPL1 LY6G6C PRKAR2B RAB10 ACTA2 MTSS1 NANS TLR9 SEPTIN8 EIF3B
